Paper: PMC3418552
Source: Rummagene, which extracts columns of genes from supplementary tables. Genes are given as human symbols even where the study used another organism, and not in the table's order.

Column: 1742-2094-9-100.nxml--Gene
Caption: and a Corbett thermal cycler. The amplified products were separated by electrophoresis on a **1**  Primer sequences for RT-PCR and/or qPCRIL-1IL-6COX-2iNOSGLT-1Kir4.1GAPDH
Genes (5): GAPDH, SLC1A2, PTGS2, IL6, IL1B
